Paper: PMC5770416
Gene lists read by software from the paper's tables and supplementary files (Rummagene). Names were converted to human gene symbols, whatever the organism studied; row order is not kept.

Column: 41598_2018_19341_MOESM1_ESM.xlsx-Table_S1-Unnamed_1
Caption: Supplementary Information
Genes (96): ADAM17 ALG3 AMOT AP1S1 AP1S3 AP3M1 APBB2 ARIH2 ATP13A3 B3GNT5 BCL2 CBFB CCNE2 CDCA8 CLPB COL4A2 COL5A3 COPZ2 COX7B CSNK2A1 DCBLD1 DENND11 DHX9 DNAJC27 E2F3 EIF4G3 ELF4 ELOVL6 ENPP5 ETS1 GATAD2A HMGA1 HOXB7 HSPB2 ICAM1 IL11 IL6R IRS1 ITPR3 KDM4A KLF9 LIFR LIMK1 MAT2A MCM7 MDM2 MEIS1 MMAB MMP12 MMP13 MYH10 NFIC NXT2 OPTN OSTM1 OTULIN PAG1 PCDH7 PDCD4 PDPN PER1 PLAUR PLEKHA8 PLEKHG2 PPP1R14C PPP1R9A PTPN11 RBPJ REEP3 RICTOR RNF24 RRP1B S100A1 SCD5 SERPINE1 SKIL SLAIN1 SLC6A15 SMURF1 SNX5 SPEN SPIRE1 SUPT16H TCOF1 TFPI TLR2 TMEM47 TMTC3 TRAF4 TTPAL TUB TYMS USP25 VEGFA VPS37A ZNF506
